Paper: PMC11734424 (part 1 of 2)
Source: Rummagene, which extracts columns of genes from supplementary tables. Genes are given as human symbols even where the study used another organism, and not in the table's order.

Column: 13041_2025_1174_MOESM2_ESM.xlsx-Table_S1-Homolog
Genes (217): AAK1, ACKR1, ADD2, AGBL5, AMPH, ANO8, ANXA7, AP2A1, APC, ARAF, ARHGEF4, ARL3, ARPP19, ASAP1, ASPHD2, ATP1A2, ATP5MG, ATP9A, BAALC, BBLN, BTBD17, C12orf75, CAPN3, CDH10, CDIP1, CFAP68, CLCN4, CMPK2, COG5, COP1, COX19, CRELD1, CSNK1A1, CSNK2A2, CTSZ, CUEDC2, CWF19L1, DCUN1D5, DDIT3, DDX39B, DDX41, DKC1, DLG4, DOCK3, DPP10, DVL1, ECPAS, EIF2S1, EML5, EML6, EMX2, ENPP5, EPHA5, EPHB6, ESYT1, EVI5L, FAM3A, FBXL15, FDFT1, FEZF2, FNDC9, GABRA4, GALK1, GALNT16, GFM1, GNG3, GP1BB, GPR162, GPR173, GPSM1, HDAC7, HIP1R, HMGB1, HNRNPU, HSPA12B, IDNK, INCENP, INPP5E, INTS1, IQSEC1, ITFG2, JMJD8, KCNG2, KCNJ4, KCNK9, KCTD2, KLHL29, LAMP2, LAS1L, LIN37, LIN54, LMTK3, LRRC55, LRRC75A, LSM6, LTBP3, LUZP2, MAP3K10, MARS1, MCTS1, MED28, MEST, MICAL1, MMADHC, MN1, MON2, MPHOSPH6, MRAS, MRPL16, MRPS5, MTCH2, MTDH, MTERF4, MUSTN1, MUTYH, NDUFC1, NEFL, NELFCD, NIPAL2, NMT1, NOVA1, NRCAM, NRGN, NUBPL, OST4, PCDH10, PCSK2, PEX5L, PEX6, PHB1, PKIG, PKN1, PLD3, PLIN4, PLTP, PLXDC2, PMPCA, POLR2F, PPIP5K1, PPM1A, PPP2R5A, PRADC1, PTPRS, RAD9A, RAPGEFL1, RASL10A, RDH14, REXO2, RIT1, RITA1, RNASEH2C, RNF207, RPL12, RPL13A, RPL15, RPL30, RPL31, RPL36A, RPS12, RPS15A, RPS2, RPS20, RPS24, RPS25, RPS27A, SALL3, SCUBE1, SF3A1, SF3B5, SH2B3, SHANK2, SLC30A9, SLC7A10, SLC7A4, SMARCC2, SMIM14, SMYD5, SNRNP35, SNX19, SNX27, SOAT1, SRL, ST8SIA5, STK11, STK16, STUB1, STX3, STXBP5L, SYN1, SYN2, SYT13, TBC1D8, TCTA, TMEM132A, TMEM134, TMEM151A, TMEM184B, TNFRSF12A, TNRC18, TP53BP1, TRAPPC2L, TRIM41, TRPC4AP, TTC33, TTC9B, TTLL1, UBL5, URB2, USP14, VTI1B, ZBTB9, ZDHHC2, ZFHX2, ZFPM1, ZFYVE27, ZNF292, ZNRD2

Column: 13041_2025_1174_MOESM2_ESM.xlsx-Table_S2-Homolog
Genes (199): AAK1, ACP2, ACSL1, ACTN4, ACTR1B, ADCY1, ADCYAP1R1, AKAP11, ANAPC2, AP2A2, ARPP19, ARRB1, ATP5MF, ATP6V0A1, B4GALT5, BCL2L1, BEX3, BPGM, BTBD2, CACNB3, CACNG2, CALM1, CALN1, CAMK2A, CAMKK2, CAPZB, CBX5, CDC42BPB, CDIP1, CDK5R2, CELF1, CFL1, CHN1, CHN2, CLASP2, CLCN4, CLIP3, CNBP, COBL, CPLX2, CUL3, CUX2, CYRIB, DCTN4, DDX5, DNAJA1, DNLZ, DTX3, EID1, EIF4B, EIF5, ELOC, EMC10, EMC3, EPB41L1, EPM2AIP1, FAM107A, FAM120A, FAM8A1, GABARAPL1, GABBR1, GALNT16, GATAD2B, GCOM1, GDI2, GLMP, GLUL, GMPPA, GOSR2, GPD2, GPM6A, GPRC5B, HDAC11, HDGFL3, HIVEP3, HNRNPC, HS6ST1, HSP90AA1, HSPA4L, IDH3G, ILDR2, IPO9, ITM2C, JPH3, KPNA1, LUZP1, MACROH2A1, MAP1A, MAPK8IP2, MBP, MCL1, MEPCE, METAP2, MLLT6, MMD, MSL1, NACC1, NAP1L5, NAPA, NCOA2, NEFL, NICN1, NLGN2, NPTN, NPTX1, NRCAM, NRSN1, NUDT19, NUDT3, PACSIN1, PCP4L1, PDHB, PDK2, PEX5L, PGM2L1, PGRMC2, PHF24, PITHD1, PKNOX2, PLBD2, PLCB1, PLD3, PLEKHB1, PMEPA1, POMGNT1, POMP, PPM1E, PPM1L, PPP1R9A, PPP1R9B, PRKAR2A, PSAP, PTER, PTGFRN, PURA, RAB18, RAB3A, RAB6B, RASA3, RAVER1, RBFOX3, RBX1, RCAN2, RETREG2, RGL1, RGS4, RIMS1, RIN1, RNF40, ROCK2, RPS9, RTN3, SBNO1, SCD, SCN2A, SCN4B, SCRT2, SEC62, SEPTIN7, SEPTIN9, SHANK1, SIRT2, SKI, SLC17A7, SLC20A1, SLC30A9, SLC35E1, SLC41A1, SLC6A6, SLC8A2, SLC9A6, SMIM14, SPARC, SPIRE1, SRC, SYT7, TAFA5, TAPBP, TECPR1, TIMP2, TMEM234, TMT1A, TMX4, TP53INP2, TRAK1, TRIM2, TSR2, TUBA1A, TUBB, TUBB3, UBALD1, UBE2B, VDAC1, VSNL1, YWHAB, YWHAE, YWHAZ, ZDHHC8, ZMAT2

Column: 13041_2025_1174_MOESM2_ESM.xlsx-Table_S16-Gene_Symbol
Genes (798): AASDHPPT, ABI2, ABLIM1, ACLY, ACP1, ACP2, ACSL4, ACTB, ACTG1, ACTR1A, ACTR2, ACVR2B, ADAM19, ADAR, ADCY6, ADD1, ADGRL1, AFAP1, AFF4, AGPAT4, AHCYL1, AK3, AKIRIN1, AMOT, ANK2, ANKRD46, ANKRD52, AP1M1, AP2B1, AP3D1, APC2, API5, APLP1, APLP2, APMAP, APP, ARCN1, AREL1, ARF1, ARF3, ARF4, ARFIP2, ARHGEF7, ARIH2, ARL4C, ARL6IP1, ARMCX3, ARNT2, ARPP19, ARRDC4, ASXL1, ATAD1, ATCAY, ATF4, ATP13A3, ATP2B1, ATP2B4, ATP5PB, ATP6V0E2, ATP6V1B2, ATP6V1E1, ATP8A1, ATP9A, ATPAF1, ATRX, ATXN7L3, ATXN7L3B, AZIN1, B4GALT5, BACE1, BASP1, BAZ2A, BCLAF1, BEX3, BLCAP, BLOC1S6, BMP7, BNIP3L, BRK1, BSG, BTBD10, BZW1, C14orf132, CAB39, CACFD1, CACNG7, CADM1, CADM3, CADM4, CALD1, CALM1, CALM2, CALM3, CALR, CALU, CAMSAP1, CAMTA1, CANX, CAPNS1, CAPZA1, CBX1, CBX5, CBX6, CCAR2, CCDC184, CCN2, CCND2, CCNI, CD164, CD24, CD276, CD47, CD81, CD99L2, CDC42, CDC50A, CDH2, CDH6, CDK5R1, CDKN1A, CDV3, CELSR1, CEMIP2, CENPV, CFL1, CHD2, CHD3, CHD6, CHMP1A, CKAP4, CLASP2, CLDND1, CLIC4, CLIP2, CLIP3, CLSTN1, CLSTN2, CLTC, CMTM6, CNBP, CNN3, CNP, CNR1, COL1A1, COL5A1, COPS8, COPZ1, CORO1C, CPSF4, CRKL, CS, CSDE1, CSRNP2, CTDSP2, CTNNB1, CTSD, CUL4B, CXXC4, CXXC5, CYB5B, CYFIP2, CYP51A1, CYTH2, DAG1, DAPK1, DBN1, DCAF7, DCLK1, DCTN5, DCX, DDX17, DDX5, DEK, DGCR8, DHCR24, DHCR7, DICER1, DIPK1B, DIRAS1, DKK3, DLGAP4, DLST, DNAJB1, DNAJC5, DNAJC8, DNMT3A, DPY19L3, DPYSL2, DPYSL3, DPYSL5, DST, DSTN, DUSP4, DYNC1H1, DYNC1LI2, DYNLL2, EDF1, EDIL3, EFNB2, EFNB3, EID1, EIF1, EIF2S3, EIF3A, EIF4A2, EIF4B, EIF4E2, EIF4G2, EIF4H, EIF5, ELAVL1, ELAVL2, ELAVL4, ELOVL5, EMC10, ENAH, ENO2, EP400, EPB41L1, EPM2AIP1, ERCC2, ERGIC1, ESYT1, ETF1, ETNK1, EVL, EXTL2, F2R, FADS1, FAM32A, FAM53C, FBN2, FBRS, FBXL19, FGFRL1, FHL1, FKBP10, FLNB, FLNC, FMNL2, FN1, FNBP1L, FNBP4, FRAS1, FSTL1, FTO, FUBP1, FZD7, G3BP2, GABARAP, GABARAPL1, GALNT2, GANAB, GFRA1, GJA1, GLG1, GLO1, GNAS, GNAZ, GNG2, GNS, GOLGA8A, GOLGA8B, GOLM1, GOLPH3, GORASP1, GOT2, GPC1, GPC6, GPM6B, GPR107, GPRIN1, GRB2, GSE1, GSK3B, H2AZ2, H3-3B, HABP4, HACD3, HDGFL3, HECTD4, HIPK2, HMGA2, HMGB1, HMGCR, HMGCS1, HMGN1, HMGN2, HNRNPA0, HNRNPA1, HNRNPA2B1, HNRNPA3, HNRNPDL, HNRNPK, HNRNPR, HNRNPUL1, HNRNPUL2, HOXA5, HOXB3, HOXB4, HOXB5, HOXB9, HOXD3, HP1BP3, HS6ST2, HSP90AA1, HSP90AB1, HSPA12A, HSPA5, HSPA8, HSPA9, HUWE1, IDH1, IGDCC3, IGF1R, IGF2, IGF2BP1, IGF2R, IGFBP5, IGLON5, IGSF9B, IL13RA1, IL6ST, ILF2, ILF3, INA, INPPL1, IPO9, IRF2BPL, ISLR2, IST1, ITGAV, ITM2B, JAG1, JAK1, JAM3, JOSD1, JPH4, JPT1, JPT2, JUND, KCTD5, KDELR1, KDELR2, KHDC4, KHDRBS1, KIDINS220, KIF1A, KIF1B, KIF21A, KIF21B, KIRREL1, KLHDC8B, KMT2A, KRT8, LAMC1, LAPTM4B, LARP1, LASP1, LBH, LDLR, LGALS3BP, LGR4, LMNB2, LRP1, LRPAP1, LRPPRC, LSAMP, LTAP1, LUC7L3, LZTS3, MACF1, MACROH2A1, MADD, MAFB, MAN2A2, MANEAL, MAP1B, MAP2, MAP2K4, MAP4, MAP4K4, MAPK6, MAPRE2, MAPRE3, MARCHF6, MARCKS, MARCKSL1, MAT2A, MATCAP1, MATR3, MCL1, MDK, MEGF8, MEIS1, MEST, MEX3A, MIB1, MIDN, MLEC, MLLT1, MLLT11, MMP14, MORF4L1, MORF4L2, MOXD1, MPRIP, MPZL1, MSL1, MSMO1, MSN, MTFR1L, MTMR4, MTOR, MTPN, MTURN, MTUS1, MVD, MYADM, MYH10, MYL9, MYO5A, NAP1L1, NARS1, NCALD, NCAM1, NCBP2, NCOA4, NDN, NDST1, NEDD4L, NEFL, NEFM, NEO1, NFE2L1, NIPSNAP1, NISCH, NKAIN1, NKTR, NME1, NMNAT2, NMT1, NNAT, NOL4L, NONO, NOTCH2, NPEPPS, NPM1, NR2C2, NRSN2, NSD2, NSD3, NSG1, NSG2, NUCB1, NUCKS1, NUDCD3, NUDT4, NUP210, NXN, NYNRIN, OAZ2, OGA, OGDH, OGT, OS9, PAFAH1B1, PAICS, PALLD, PANK3, PAQR4, PBX1, PBX3, PCBP2, PDE5A, PDE7A, PDIA3, PDPR, PEG10, PFN2, PGD, PGGHG, PGM2L1, PGRMC1, PHLDB1, PIK3R1, PIK3R2, PJA2, PKIA, PKM, PLCG1, PLD3, PLEC, PLEKHA1, PLEKHB2, PLS3, PLXNA3, PNMA1, PNRC2, POFUT1, POGK, POLDIP3, POMT1, PPIL1, PPIP5K2, PPP4R1, PPP4R3A, PPP4R3B, PPT1, PRDX3, PREPL, PRPH, PRRC2B, PRRT2, PRXL2A, PSAP, PTBP1, PTBP2, PTCH1, PTDSS1, PTGFRN, PTMA, PTMS, PTPA, PTPN9, PTPRF, PTPRG, PTTG1IP, PUM1, PUM2, PXDN, PXYLP1, PYGB, QPRT, RAB10, RAB11A, RAB1A, RAB1B, RAB2A, RAB2B, RAB5B, RAB6A, RAB6B, RABGAP1, RAC1, RAD21, RAI1, RAN, RANGAP1, RBFOX1, RBM3, RBM8A, RBPJ, RCAN1, RCC2, REEP1, REEP2, RERE, RHBDD2, RHOA, RHOQ, RIMKLB, RIMS3, RND3, RNF187, RNF4, RNF44, ROBO1, RPL13A, RPL14, RPL37, RPL7L1, RPS2, RPS23, RSL24D1, RTF1, RTN3, RTN4, SAE1, SALL2, SARAF, SBK1, SCAMP5, SCARB2, SCD, SCD5, SCG3, SCN3B, SCRN1, SCUBE3, SDC2, SDC3, SEC61A1, SECISBP2, SEL1L, SELENOF, SEMA3C, SEPTIN11, SEPTIN3, SEPTIN7, SEPTIN9, SERF2, SERINC1, SET, SETD5, SF3B1, SFPQ, SFXN3, SGTA, SH3BGRL3, SHF, SKP1, SLC25A1, SLC25A36, SLC29A4, SLC35B2, SLC35E2B, SLC38A1, SLC38A2, SLC39A1, SLC39A10, SLC44A5, SLC7A5, SLIT1, SLIT2, SLIT3, SMAP2, SNAP25, SNN, SNRPD2, SNU13, SOCS3, SORT1, SOX11, SOX4, SPAG9, SPARC, SPAST, SPECC1L, SPIN1, SPON1, SPTAN1, SPTBN1, SPTLC1, SREBF2, SRGAP3, SRP9, SRSF1, SRSF11, SRSF2, SRSF7, SS18L1, SSBP3, ST13, ST8SIA2, STARD4, STAU1, STIM1, STK38, STMN2, STMN4, STT3B, SUB1, SUCO, SUGP2, SULF1, SUMF2, SUMO2, SUN1, SURF4, SYT11, SYT4, TAGLN2, TANC2, TBC1D16, TBKBP1, TBX2, TCAF1, TEAD1, TFRC, TGFBR1, TGOLN2, TIA1, TIMP2, TLE1, TLE5, TM9SF3, TM9SF4, TMBIM6, TMED10, TMED2, TMED4, TMED9, TMEM123, TMEM127, TMEM167A, TMEM181, TMEM230, TMEM248, TMEM47, TMEM9, TMEM98, TMOD2, TMSB4X, TMX2, TNC, TNFRSF10B, TNFRSF19, TNPO1, TNRC6A, TNS3, TOM1L2, TOMM20, TOP1, TP53I11, TP53INP2, TPD52L2, TPI1, TPM1, TPM3, TPP1, TPT1, TRIB2, TRIM2, TRIM44, TSC22D1, TSC22D3, TSPAN13, TSPAN3, TSR2, TTC3, TTYH3, TUB, TUBA1A, TUBB2B, TUBB4A, TWSG1, TXNIP, UBAC2, UBE2D2, UBE2D3, UBE2G2, UBE2H, UBE2L3, UBQLN1, UBQLN2, UBXN4, UCHL1, ULK1, UNC13B, USP22, VAMP2, VAT1, VCAN, VCL, VCP, VEGFA, VPS26B, WBP2, WDR1, WDR37, WDR82, WNK1, WNT4, WNT5A, WSB1, WSB2, XBP1, XPO1, XPO6, XPR1, XRCC5, XXYLT1, YAP1, YKT6, YME1L1, YTHDF2, YWHAG, YWHAQ, YWHAZ, ZC3H11A, ZEB1, ZFAND5, ZFR, ZFTA, ZKSCAN1, ZMIZ1, ZNF207, ZNF24, ZNF362, ZNF445, ZNF512, ZNF532, ZNF629, ZNF664, ZNF827, ZNF83, ZRANB2

Column: 13041_2025_1174_MOESM2_ESM.xlsx-Table_S20-Gene_Symbol
Genes (1798): AAGAB, AARS1, AASDHPPT, ABAT, ABCA1, ABCA3, ABCE1, ABHD2, ABI2, ABL1, ABLIM1, ACBD3, ACLY, ACOT7, ACP1, ACP2, ACSL3, ACSL4, ACTB, ACTG1, ACTN1, ACTN4, ACTR1A, ACTR2, ACTR3, ACVR1B, ACVR2A, ACVR2B, ACYP1, ADAM10, ADAM19, ADAR, ADCY6, ADD1, ADD2, ADD3, ADGRA2, ADGRL1, ADGRL2, ADH5, ADIPOR1, ADIPOR2, ADO, AEN, AFAP1, AFF4, AGPAT4, AHCY, AHCYL1, AKAP11, AKAP6, AKIRIN1, AKIRIN2, AKT1S1, ALDH18A1, ALDH2, ALKBH5, AMD1, ANAPC13, ANK2, ANKFY1, ANKRD1, ANKRD46, ANKRD52, ANO5, ANP32A, ANP32B, ANXA2, AP1G1, AP1M1, AP1S2, AP2B1, AP2M1, AP3D1, AP3M1, AP3S1, APBB2, APC2, APEX1, API5, APLP1, APLP2, APMAP, APP, ARCN1, AREL1, ARF1, ARF3, ARF4, ARF6, ARFIP2, ARGLU1, ARHGEF12, ARID5B, ARIH1, ARIH2, ARL10, ARL4C, ARL6IP1, ARL6IP5, ARL8A, ARL8B, ARLN, ARMCX2, ARMCX3, ARNT2, ARPC2, ARPC4, ARPC5L, ARPP19, ARRDC3, ARRDC4, ASAP1, ATAD1, ATCAY, ATF4, ATF7IP, ATG13, ATOSB, ATP1B1, ATP1B3, ATP2A2, ATP2B1, ATP2B4, ATP5F1B, ATP5F1D, ATP5F1E, ATP5MC3, ATP5MJ, ATP5PB, ATP6AP1, ATP6AP2, ATP6V0B, ATP6V0E1, ATP6V0E2, ATP6V1A, ATP6V1B2, ATP6V1C1, ATP6V1D, ATP6V1E1, ATP6V1F, ATP6V1G1, ATP8A1, ATP8A2, ATP9A, ATPAF1, ATRN, ATRNL1, ATRX, ATXN10, ATXN7L3, ATXN7L3B, AZIN1, B4GALNT1, B4GALT5, B4GAT1, BAALC, BACE1, BACH1, BACH2, BANF1, BASP1, BCAP31, BCAT1, BCL7A, BCLAF1, BEX3, BEX4, BHLHE40, BICD2, BLCAP, BLOC1S2, BLOC1S6, BMPR2, BNIP3, BNIP3L, BPGM, BPNT2, BPTF, BRK1, BSG, BTBD1, BTBD10, BTBD3, BTF3, BTF3L4, BTG2, BZW1, BZW2, C11orf58, C14orf132, C19orf12, C19orf53, C1orf198, C1orf216, C1orf52, C5orf15, C5orf24, C6orf62, C9orf78, CA10, CAB39, CACNG7, CADM1, CADM3, CADM4, CADPS, CALD1, CALM1, CALM2, CALM3, CALR, CALU, CAMK2D, CAMK2N1, CAMK2N2, CAMKK2, CAMSAP1, CAMSAP2, CAMTA1, CANT1, CANX, CAPN2, CAPN5, CAPNS1, CAPRIN1, CAPZA1, CAPZA2, CAPZB, CASD1, CAV1, CAVIN1, CBFB, CBL, CBX1, CBX3, CBX5, CCAR2, CCDC184, CCDC47, CCDC50, CCN1, CCN2, CCND1, CCND2, CCNG1, CCNI, CCNY, CCP110, CCSER2, CCT2, CCT6A, CD151, CD164, CD200, CD24, CD276, CD47, CD59, CD81, CD99L2, CDC34, CDC37, CDC42, CDC42EP3, CDC50A, CDH2, CDH6, CDK5R1, CDK6, CDKN1A, CDKN2B, CDR2, CDS2, CDV3, CEBPG, CELF5, CELSR2, CEMIP2, CEND1, CENPV, CERK, CERS6, CFL1, CFL2, CHD2, CHL1, CHLSN, CHMP1A, CHP1, CHST11, CHTOP, CIAO1, CITED2, CKAP4, CKAP5, CKB, CLASP2, CLCN3, CLDN1, CLDN12, CLDND1, CLIC4, CLINT1, CLIP1, CLIP2, CLIP3, CLSTN1, CLSTN2, CLTA, CLTC, CMIP, CMPK1, CMTM3, CNBP, CNDP2, CNIH1, CNN1, CNN3, CNOT11, CNOT8, CNP, CNR1, CNTN1, COL11A1, COL1A1, COL1A2, COL4A1, COL5A1, COL5A2, COL6A1, COLGALT1, COPS2, COPS8, COPS9, COPZ1, CORO1C, COX7A2L, COX7B, COX8A, COXFA4, CPD, CPE, CPEB4, CPLX2, CPNE3, CRCP, CRIM1, CRKL, CRMP1, CRTAP, CS, CSDE1, CSNK1G2, CSNK2A1, CSRNP2, CSRP1, CTDSP2, CTIF, CTNNA1, CTNNA2, CTNNB1, CTPS1, CTR9, CTSB, CTSD, CTXN1, CUL4B, CXXC5, CYB5B, CYCS, CYFIP2, CYP51A1, CYTH2, DAAM1, DACT1, DAD1, DAG1, DAP, DBN1, DCAF7, DCBLD2, DCLK1, DCTN4, DCTN5, DCX, DDA1, DDAH1, DDB1, DDIT4, DDX17, DDX18, DDX21, DDX5, DEGS1, DERL1, DESI1, DGCR2, DGLUCY, DHCR24, DICER1, DIMT1, DIP2B, DIPK1B, DIRAS1, DIRAS2, DIXDC1, DKK3, DLGAP4, DLST, DMAC1, DMTN, DNAJA1, DNAJB1, DNAJB5, DNAJB9, DNAJC5, DNAJC6, DNAJC8, DNAL4, DNER, DNM1L, DNM3, DPH3, DPM2, DPY30, DPYSL2, DPYSL3, DPYSL5, DR1, DSG2, DST, DSTN, DTNA, DTX1, DUSP3, DUSP4, DVL3, DYNC1H1, DYNC1LI1, DYNC1LI2, DYNLL2, DYNLT3, EAF1, ECHDC1, ECHS1, EDIL3, EDN1, EEF1A2, EFHD1, EFNB2, EFR3B, EHD1, EI24, EID1, EIF1, EIF1AX, EIF2AK1, EIF2S1, EIF2S3, EIF3A, EIF3F, EIF3H, EIF3J, EIF4A2, EIF4B, EIF4E2, EIF4EBP1, EIF4EBP2, EIF4G2, EIF4G3, EIF4H, EIF5, ELAVL1, ELAVL2, ELAVL3, ELAVL4, ELOC, ELOVL4, ELOVL5, ELOVL6, EMC10, ENAH, ENDOD1, ENO1, ENO2, ENOPH1, EPB41L1, EPB41L3, EPM2AIP1, EPN1, EPS15, ERC1, ERGIC1, ERH, ERP29, ERRFI1, ESYT1, ETF1, ETNK1, ETNK2, ETS1, EVL, EXOC1, EXOC4, EXOC5, EXT2, EZR, F2R, F2RL1, FADS1, FADS2, FAIM2, FAM107B, FAM171A1, FAM177A1, FAM199X, FAM20B, FAM222B, FAM32A, FAM3C, FAM53C, FAR2, FBLIM1, FBN1, FBN2, FBRS, FBXL19, FBXL2, FBXO21, FDFT1, FEM1B, FEZ1, FGF13, FHL1, FKBP10, FKBP1A, FKBP1B, FKBP4, FKBP8, FLNB, FLNC, FMNL2, FN1, FNBP1L, FNIP2, FRRS1L, FSTL1, FTO, FUS, FYRD1, FYTTD1, G3BP2, GAB2, GABARAP, GABARAPL1, GABBR2, GABRB3, GADD45A, GADD45B, GALC, GALNT1, GALNT17, GALNT2, GANAB, GAP43, GAREM2, GARS1, GASK1B, GATAD2A, GDE1, GDI1, GDI2, GFPT1, GFRA1, GFRA2, GHITM, GID8, GJA1, GLIPR2, GLO1, GLRX5, GLS, GLUD1, GMFB, GNA11, GNA12, GNA13, GNAI1, GNAL, GNAO1, GNAQ, GNAS, GNAZ, GNB4, GNB5, GNE, GNG2, GNG4, GNPDA1, GNPTAB, GNS, GOLM1, GOLM2, GOLPH3, GOLT1B, GOPC, GORASP1, GOT1, GOT2, GPC1, GPC6, GPCPD1, GPM6B, GPN1, GPR107, GPR153, GPRIN1, GPX1, GPX3, GRB10, GRB2, GRHPR, GSE1, GSK3A, GSK3B, GSPT1, GSTK1, GTF2A1, GTF2A2, GTF2F1, GUK1, H1-10, H2AZ1, H2AZ2, H3-3B, HABP4, HACD3, HDGF, HDGFL3, HECTD1, HECTD4, HIGD1A, HIGD2A, HINT3, HIP1, HIPK2, HK1, HMGA1, HMGB1, HMGB3, HMGCR, HMGCS1, HMGN1, HNRNPA0, HNRNPA1, HNRNPA2B1, HNRNPA3, HNRNPAB, HNRNPC, HNRNPDL, HNRNPH1, HNRNPH2, HNRNPH3, HNRNPK, HNRNPR, HNRNPUL1, HNRNPUL2, HOXB4, HOXB5, HOXD3, HP1BP3, HSD17B12, HSP90AA1, HSP90AB1, HSPA12A, HSPA13, HSPA4, HSPA5, HSPA8, HSPA9, HSPB8, HSPD1, HSPH1, HUWE1, ICMT, IDH1, IDI1, IER3IP1, IFFO2, IGBP1, IGF1R, IGF2, IGF2BP1, IGF2R, IGFBP2, IGFBP4, IGFBP5, IGFBP7, IGLON5, IGSF3, IL11, IL13RA1, IL6ST, ILF2, ILF3, ILRUN, IMPA1, INA, INAFM2, INHBA, INPP5F, INSIG1, IP6K1, IPO5, IPO7, IREB2, IRF2BPL, IRGQ, ISCA1, ISCU, ISL1, ISLR2, IST1, ITGA1, ITGAV, ITM2B, ITPRID2, JAG1, JAK1, JAM3, JKAMP, JOSD1, JPH4, JPT1, JPT2, JUN, JUND, KARS1, KATNAL1, KCNK3, KCTD10, KCTD2, KCTD20, KCTD5, KCTD7, KDELR1, KDELR2, KDM2A, KHDRBS1, KHSRP, KIAA0232, KIAA0930, KIDINS220, KIF1A, KIF1B, KIF21A, KIF21B, KIF2A, KIF3A, KIF3B, KIF3C, KIRREL1, KLF3, KLF6, KLF7, KLHDC10, KLHDC3, KLHDC8B, KLHL42, KLHL7, KLHL9, KMT2A, KPNA2, KPNA3, KPNA6, KPNB1, KRAS, KRT8, L1CAM, LAMC1, LAMP1, LANCL1, LAPTM4A, LAPTM4B, LARP1, LASP1, LAYN, LBH, LDAF1, LDB1, LDHA, LDHB, LDLR, LEPROT, LETM1, LGALS3BP, LGALS8, LIFR, LIMK2, LIMS1, LIN28A, LINGO1, LMAN1, LMAN2, LMCD1, LMNB2, LMO4, LONRF2, LOXL2, LPGAT1, LRP1, LRPAP1, LRPPRC, LRRC59, LRRC8A, LRRN3, LSAMP, LSM4, LTAP1, LUC7L3, LYPD1, LZTS3, MACF1, MACIR, MACROH2A1, MAFG, MAMDC2, MANEAL, MANF, MAP1A, MAP1B, MAP1LC3B, MAP2, MAP2K2, MAP2K4, MAP4, MAP4K4, MAP4K5, MAP7D1, MAPK1IP1L, MAPK6, MAPK8, MAPK8IP2, MAPK9, MAPKAPK2, MAPRE1, MAPRE2, MAPRE3, MARCHF6, MARCKS, MARCKSL1, MAT2A, MATCAP1, MATR3, MAX, MBD3, MCFD2, MCL1, MDH1, MDH2, MDK, MDM2, ME2, MEAF6, MED28, MED29, MEGF8, MESD, MEST, MEX3A, MFAP5, MFF, MFN2, MGAT1, MGAT5, MGRN1, MIB1, MICALL1, MICU1, MIDN, MIMS2, MINDY3, MKRN1, MLEC, MLLT1, MLLT11, MMADHC, MMD, MMGT1, MMP14, MMP16, MMP2, MMP24OS, MORF4L1, MORF4L2, MPRIP, MPZL1, MRAS, MRPL10, MRPL20, MRPL3, MRPL49, MRPL52, MRPS26, MRPS35, MRS2, MSANTD4, MSL1, MSMO1, MSN, MTCH2, MTFR1L, MTHFD2, MTMR2, MTMR4, MTMR6, MTMR9, MTPN, MTURN, MUL1, MVD, MYADM, MYH10, MYH9, MYL12A, MYL12B, MYL9, MYO5A, NAA50, NACA, NACC2, NAP1L1, NAPB, NARS1, NAV1, NBEA, NCALD, NCAM1, NCBP2, NCK2, NCOA4, NDN, NDRG3, NDST1, NDUFA2, NDUFA5, NDUFA7, NDUFAB1, NDUFS6, NECAP1, NEDD4L, NEDD8, NEFL, NEFM, NEIL2, NELL2, NES, NF1, NFASC, NFE2L1, NIPA1, NIPSNAP1, NIPSNAP2, NISCH, NKAIN1, NKAPD1, NKIRAS2, NLGN2, NLN, NME1, NME4, NMNAT2, NMT1, NNAT, NOL4L, NOLC1, NONO, NOP10, NOVA1, NOVA2, NPEPPS, NPM1, NPPB, NR2F6, NRCAM, NRG1, NRIP1, NRN1, NRP1, NRP2, NRSN2, NRXN2, NSD3, NSFL1C, NSG1, NSG2, NUAK1, NUCB1, NUCKS1, NUCLEOLIN, NUDC, NUDCD3, NUDT21, NUFIP2, NUP62, NUS1, NXN, OAT, OAZ2, OCIAD1, OCRL, ODC1, OGA, OGDH, OGT, OLA1, OLFM1, ONECUT2, ONECUT3, ORAI2, ORMDL3, OS9, OSBP, OSBPL8, OSBPL9, OSTC, OTUB1, OXCT1, OXSR1, P2RX3, P4HB, PACS2, PACSIN2, PADI2, PAFAH1B1, PAICS, PAIP2, PAK1, PAK2, PAK3, PALLD, PALM2AKAP2, PANK3, PANX1, PAPOLA, PAPPA, PAPSS1, PAQR3, PAQR4, PARK7, PARVA, PBRM1, PBX1, PBX3, PBXIP1, PCBP2, PCMT1, PCNP, PCSK1, PCYOX1, PDCD5, PDCD6IP, PDE4B, PDHB, PDIA3, PDP1, PDPK1, PDXK, PEA15, PEBP1, PEG10, PEX19, PEX26, PFDN1, PFKFB3, PFKM, PFN2, PGAP1, PGBD5, PGD, PGK1, PGM2L1, PGRMC1, PGRMC2, PHB1, PHB2, PHF23, PHLDB1, PI4K2A, PICALM, PIK3R1, PIK3R2, PIN1, PIP5K1C, PITHD1, PITPNC1, PJA2, PKIA, PKIB, PKM, PLBD2, PLD3, PLEC, PLEKHA1, PLEKHB2, PLOD1, PLXNA1, PMEPA1, PNMA1, PNMA2, PNMA8A, POGK, POLDIP2, POLDIP3, POLE3, POLR2C, POLR2K, POLR3A, PPA1, PPDPF, PPIA, PPIL1, PPIP5K2, PPME1, PPP1CB, PPP1R12A, PPP1R2, PPP1R8, PPP1R9B, PPP2CA, PPP2R5C, PPP3CA, PPP3CB, PPP3R1, PPP4R1, PPP4R3A, PPT1, PRDX3, PRDX6, PREPL, PRKAB2, PRKACA, PRKACB, PRKAR2A, PRKAR2B, PRNP, PROS1, PRPH, PRRC2B, PRRC2C, PRRT2, PRUNE2, PRXL2A, PSAP, PSAT1, PSD3, PSIP1, PSMA1, PSMA4, PSMA7, PSMB2, PSMB5, PSMB7, PSMD11, PSMD12, PSMD7, PSMD8, PSME3, PSME3IP1, PTBP1, PTBP2, PTBP3, PTDSS1, PTEN, PTGES3, PTGFRN, PTMA, PTMS, PTP4A1, PTP4A2, PTPA, PTPN1, PTPN9, PTPRD, PTPRF, PTPRG, PTPRO, PTTG1IP, PUM1, PUM2, PXDN, PXYLP1, PYGB, PYGO2, QKI, QSOX1, R3HDM1, R3HDM4, RAB10, RAB11A, RAB11FIP2, RAB11FIP4, RAB14, RAB15, RAB18, RAB1A, RAB1B, RAB2A, RAB2B, RAB31, RAB35, RAB3B, RAB3C, RAB5A, RAB5B, RAB5C, RAB6A, RAB6B, RAB8B, RABGAP1, RAC1, RAD21, RAD23B, RAI14, RALA, RALBP1, RAN, RANBP1, RANBP6, RANBP9, RANGAP1, RAP1GDS1, RAP2A, RAPGEF1, RASL10B, RB1, RBFOX1, RBM12, RBM3, RBM8A, RBMX, RBP1, RBPJ, RC3H2, RCAN1, RCAN2, RCC2, RDH11, RDX, REEP1, REEP2, REEP5, RER1, RERE, REXO2, RFK, RGMA, RGP1, RGS5, RHBDD2, RHOA, RHOB, RHOC, RHOQ, RHOU, RIC3, RIMKLB, RIMS3, RIMS4, RIOK3, RLIM, RNASEH1, RND2, RND3, RNF11, RNF114, RNF14, RNF187, RNF220, RNF38, RNF4, RNF44, RNF7, ROBO2, RPL13A, RPL14, RPL19, RPL22, RPL23, RPL37, RPL7L1, RPN1, RPN2, RPRD1A, RPRM, RPS15, RPS19, RPS2, RPS23, RPS27L, RPS6KA2, RRAGA, RRAS2, RRM2B, RRP1B, RSL24D1, RSPRY1, RTF1, RTF2, RTL6, RTL8A, RTN1, RTN3, RTN4, RTRAF, RUSC1, RYBP, S100A10, SAE1, SALL2, SAP18, SAR1A, SARAF, SBDS, SBK1, SC5D, SCAMP1, SCAMP5, SCARB2, SCD, SCD5, SCG2, SCG3, SCN3B, SCOC, SCRN1, SDC2, SDC3, SDC4, SDCBP, SEC31A, SEC61A1, SEC62, SECISBP2L, SEL1L, SEL1L3, SELENOF, SEMA3C, SEMA6D, SEPTIN11, SEPTIN3, SEPTIN7, SEPTIN9, SERBP1, SERF2, SERINC1, SERINC3, SERP1, SERPINE1, SERPINE2, SESN1, SESTD1, SET, SETD5, SEZ6L, SEZ6L2, SF3B1, SFPQ, SFXN3, SGCB, SGTA, SH3BGRL, SH3BGRL2, SH3BGRL3, SH3BP4, SH3GLB1, SH3KBP1, SH3PXD2A, SHC1, SHF, SHISA6, SHOC2, SHTN1, SIGMAR1, SIKE1, SKA2, SKI, SKP1, SLC16A3, SLC1A4, SLC1A5, SLC22A17, SLC23A2, SLC24A3, SLC25A1, SLC25A3, SLC25A36, SLC25A46, SLC25A5, SLC2A3, SLC30A9, SLC35B2, SLC35B4, SLC35E2B, SLC38A1, SLC38A2, SLC38A7, SLC39A1, SLC39A10, SLC39A6, SLC44A5, SLC7A1, SLC7A5, SLC9A6, SLIT1, SLIT2, SLIT3, SMAD1, SMAP2, SMARCA5, SMARCC1, SMC1A, SMPD3, SMS, SNAP25, SNAPIN, SND1, SNN, SNRPB2, SNRPD2, SNRPD3, SNU13, SNX12, SNX19, SNX3, SOCS3, SOD1, SOD2, SORBS2, SORBS3, SORT1, SOX11, SOX4, SPAG9, SPARC, SPAST, SPCS1, SPCS2, SPCS3, SPECC1L, SPIN1, SPOCK1, SPOCK2, SPP1, SPRING1, SPRYD3, SPTAN1, SPTBN1, SPTSSA, SRD5A1, SREBF2, SRGAP3, SRI, SRP14, SRP54, SRP72, SRP9, SRPRA, SRPRB, SRRM4, SRSF1, SRSF11, SRSF7, SRSF8, SS18, SS18L1, SSBP3, SSR3, SSRP1, SSU72, ST13, ST3GAL2, ST6GAL1, ST6GALNAC5, ST8SIA2, ST8SIA3, STARD7, STAU1, STC2, STK38, STK38L, STK39, STK40, STMN2, STMN4, STMP1, STRAP, STT3B, STX12, STX18, STX1B, STX7, SUB1, SUCO, SUDS3, SUGP2, SULF1, SULF2, SULT1C4, SULT4A1, SUMF2, SUMO1, SUMO2, SUMO3, SUPT16H, SURF4, SV2A, SV2C, SVOP, SYNCRIP, SYT1, SYT11, SYT13, SYT2, SYT4, TAC1, TAF13, TAF7, TAF9B, TAFA5, TAGLN2, TAGLN3, TANC2, TAOK1, TARS1, TBC1D14, TBC1D16, TBC1D9B, TBX2, TCAF1, TCEA1, TCEAL8, TCERG1, TCTA, TDG, TEAD1, TES, TFG, TFRC, TGFB2, TGFBI, TGFBR1, TGOLN2, THRAP3, TIA1, TIMCC, TIMM10B, TIMM17A, TIMM23, TIMP2, TIPRL, TLE4, TLE5, TM9SF2, TM9SF3, TM9SF4, TMA7, TMBIM6, TMED10, TMED2, TMED4, TMED5, TMED7, TMED8, TMED9, TMEM123, TMEM127, TMEM14C, TMEM167A, TMEM167B, TMEM181, TMEM183A, TMEM230, TMEM245, TMEM248, TMEM50A, TMEM64, TMEM65, TMEM9, TMEM9B, TMOD1, TMOD2, TMOD3, TMSB4X, TMX2, TMX4, TNC, TNFAIP1, TNFRSF10B, TNFRSF10D, TNFRSF12A, TNFRSF19, TNFRSF21, TNIK, TNKS, TNKS2, TNPO1, TNS3, TOM1L2, TOMM20, TOMM40, TOMM40L, TOMM70, TOP1, TOP2B, TP53I11, TP53INP2, TPD52, TPD52L2, TPI1, TPM1, TPM2, TPM3, TPM4, TPP1, TPPP3, TPRG1L, TPT1, TRA2B, TRAK1, TRAM1, TRIAP1, TRIB2, TRIM2, TRIM33, TRIM44, TRIO, TRIR, TRMT9B, TRUB1, TSC22D1, TSC22D3, TSPAN13, TSPAN14, TSPAN3, TSPAN5, TSPYL1, TSPYL4, TSR2, TTBK2, TTC19, TTC3, TTC9, TTL, TTYH3, TUB, TUBA1A, TUBB2A, TUBB2B, TUBB4A, TUFT1, TUSC2, TWF1, TXLNA, TXNDC12, TXNDC15, TXNIP, TXNRD1, UBA1, UBA52, UBE2A, UBE2D2, UBE2D3, UBE2E1, UBE2G2, UBE2H, UBE2I, UBE2J1, UBE2K, UBE2L3, UBE2N, UBE2Q2, UBE2QL1, UBE2R2, UBE2V2, UBE2W, UBE2Z, UBE3A, UBE4B, UBFD1, UBL3, UBQLN1, UBQLN2, UBTD2, UBXN4, UBXN7, UCHL1, UFC1, UFM1, UGCG, UGGT1, UHMK1, ULK1, UNC13A, UQCR10, UQCRB, UQCRH, USP11, USP14, USP22, USP7, VAMP2, VAPA, VAPB, VASH1, VASP, VAT1, VAT1L, VBP1, VCAN, VCL, VCP, VDAC3, VEGFA, VIM, VKORC1L1, VMA21, VPS25, VPS26A, VPS26B, VPS33A, VPS35, VPS36, VPS37B, VPS4A, VTA1, WAC, WARS1, WASF1, WBP1L, WBP2, WDR1, WDR26, WDR37, WDR47, WDR82, WNK1, WSB1, WSB2, XBP1, XPO1, XPO5, XPO6, XPOT, XPR1, XRCC5, XTBD1, XXYLT1, YIPF3, YIPF5, YKT6, YME1L1, YPEL5, YTHDF2, YTHDF3, YWHAB, YWHAG, YWHAQ, YWHAZ, YY1, ZBTB4, ZC2HC1A, ZC3H11A, ZDHHC17, ZDHHC5, ZDHHC9, ZFAND3, ZFAND5, ZFAND6, ZFP91, ZFR, ZFTA, ZKSCAN1, ZMAT2, ZMIZ1, ZMYND11, ZNF146, ZNF207, ZNF24, ZNF512, ZNF532, ZNF629, ZNF664, ZNF83, ZRANB2, ZYG11B, ZYX
